Gene lists read by software from the paper's tables and supplementary files (Rummagene). Names were converted to human gene symbols, whatever the organism studied; row order is not kept.

Genes (5): ATP5PF, F10, F7, F8, F9
Column: ijn-15-4049.nxml--Unnamed_0
Caption: Sing le-factor Investigation of TimeF6F7F8F9F10

Paper: PMC7293410
